Gene lists read by software from the paper's tables and supplementary files (Rummagene). Names were converted to human gene symbols, whatever the organism studied; row order is not kept.

Genes (13): C4A, RLN2, C7, CD1A, SLC25A5, C3, CD4, C2, CYRIB, C9, C6, C5, C12orf57
Column: fpubh-12-1353342.nxml-Table_1-Participant

Paper: PMC11408166
